Paper: PMC3795298
Gene lists read by software from the paper's tables and supplementary files (Rummagene). Names were converted to human gene symbols, whatever the organism studied; row order is not kept.

Column: v1.xml-Table_3-Gene
Genes (46): TDP2 HMGB2 EPOR ACOT13 FAM110B DNAL1 ARMC1 ARID3A KISS1R MIDEAS ST8SIA1 PCBP1 SLC35F1 NDE1 RPP25 RPS28 WDR18 MARF1 GRAP KIAA0319 MMRN1 KANK3 LMAN1L RMDN1 PDE7A GRIN3B RGL3 TMEM259 VGLL2 PLPPR5 MTFR1 SACK1G CPLX3 COX5A SLC7A11 ASPRV1 CRTC3 POLR3A CSK SWSAP1 OPN3 SPIDR CHML KMO PNMA1 RTTN
